Paper: PMC9847098
Source: Rummagene, which extracts columns of genes from supplementary tables. Genes are given as human symbols even where the study used another organism, and not in the table's order.

Column: 40364_2023_Article_452.nxml--Target_gene
Caption: the recent advances of YTHDF1 in human cancer (Figs. 4, 5, 6 and Table **2**)  The function of YTHDF1 in human cancersHK2ERBB2FZD7USP14PARP1ARHGEF2GLS1ANKLE1SnailFZD5ATG2ACDK2YAPTHORTGFβR2PRPF6ITGA6CDCP1EIF3CTRIM29PKM2FOXM1CNOT7
Genes (20): CNOT7, FOXM1, PRPF6, EIF3C, HK2, ERBB2, FZD5, ANKLE1, PARP1, YAP1, CDCP1, PKM, GLS, ITGA6, USP14, TRIM29, ARHGEF2, FZD7, ATG2A, CDK2
